Paper: PMC11444884
Gene lists read by software from the paper's tables and supplementary files (Rummagene). Names were converted to human gene symbols, whatever the organism studied; row order is not kept.

Column: v1.xml-Table_1-Gene_s
Genes (22): ANKRD26, ATM, BLM, CEBPA, DDX41, ERCC6L2, ERG, ETV6, GAB2, GATA1, GATA2, IKZF1, MBD4, MECOM, NBN, NF1, PAX5, RUNX1, SH2B3, TP53, TYK2, USP9X

Column: v1.xml-Table_2-Gene_s
Genes (22): ANKRD26, ATM, BLM, CEBPA, DDX41, ERCC6L2, ERG, ETV6, GAB2, GATA2, IKZF1, MBD4, MECOM, NBN, NF1, PAX5, RUNX1, SH2B3, TP53, TYK2, USP9X, XPC
